Gene lists read by software from the paper's tables and supplementary files (Rummagene). Names were converted to human gene symbols, whatever the organism studied; row order is not kept.

Genes (11): CDH1, CDH2, FN1, FST, GRHL2, ITGB4, KRT5, KRT8, TGFB1I1, VIM, ZEB1
Column: Table1.XLSX-Supp_Table_2-Aarren_Mannion_et_al_Supplementary_Table_2
Caption: Click here for additional data file

Genes (69): ALDOA, ANXA5, ARHGDIB, ATP5MC1, ATP5ME, BTG1, CALU, CAV1, CDC25A, CDC42, COX7B, CSDE1, DAZAP2, DCBLD2, DDAH1, DGUOK, DNAJC8, DUSP16, EMP1, ERH, FAU, FOXM1, GLO1, IFI16, ILF2, IMPDH2, ITGAE, LSM3, MRPL27, MSN, MYL12A, NONO, NOP10, NPM1, NUCLEOLIN, OSGEP, PGK1, PHACTR2, PMAIP1, PRDX3, PRDX5, PSMB2, PSME2, PTPN11, RPL11, RPL12, RPL19, RPL30, RPL37, RPS24, RPS6, S100A11, SDHD, SET, SF3B2, SNRPD1, SNRPD3, SNTB2, SPHK2, STRBP, STXBP2, SUMO1, TBCA, TCEAL9, TUBA3D, TUBA4A, UBC, XRCC5, YWHAE
Column: Table1.XLSX-Supp_Table_2-Unnamed_3
Caption: Click here for additional data file

Genes (19): ALYREF, APOBEC3B, CDK1, CENPW, EIF4EBP1, EPB41L5, EXOSC4, H2AJ, H2AZ1, LY6E, MIEN1, MRPS23, NDUFB10, NOL3, PHB1, PHLDA2, RACGAP1, SFN, TOP2A
Column: Table1.XLSX-Supp_Table_2-Unnamed_5
Caption: Click here for additional data file

Genes (6): ANGPTL4, CD34, ESM1, KDR, PECAM1, VEGFA
Column: Table1.XLSX-Supp_Table_2-Unnamed_7
Caption: Click here for additional data file

Paper: PMC10150653
